Paper: PMC9511701
Source: Rummagene, which extracts columns of genes from supplementary tables. Genes are given as human symbols even where the study used another organism, and not in the table's order.

Column: giac087.nxml--Protein_name
Caption: as prognostic cancer markers or have a role in tumor progression and treatment (Table **3**)  Permutation importance of the top 5 proteins associated with expression, methylation, and CNV features as well as their associated biological relevanceTMSB4XMTCO2MT-RNR2MT-CO3COX6CC11ORF52NPY1RTMBIM6C2CD4DEDNRBUTYMACROD2WWOXDAZ2KANK1
Genes (13): C2CD4D, COX6C, DAZ2, EDNRB, KANK1, MACROD2, MT-CO2, MT-CO3, NPY1R, TMBIM6, TMSB4X, UTY, WWOX
